Paper: PMC10152146
Gene lists read by software from the paper's tables and supplementary files (Rummagene). Names were converted to human gene symbols, whatever the organism studied; row order is not kept.

Column: EMBJ-42-e111241-s005.xlsx-Raw_Data-Unnamed_1
Caption: replicative exhaustion (Replicative Senescence; RS), DNA damaging agents (etoposide, doxorubicin) and CDK4 inhibition (Fig **EV1**)  Dataset EV1  Click here for additional data file
Genes (496): FKBP10, PGK1, RPL31, CTNND1, YWHAG, HDLBP, ACTR1A, SERPINH1, TUBA1C, CCT7, HEXB, VCP, EGFR, MT-CO2, ATL3, ACTN1, RPL22, VDAC1, RPLP1, HSD17B4, HNRNPC, ARPC1B, CNN2, ALDH18A1, FN1, VPS18, FKBP9, SEC61A1, NAGA, FLNA, HSPA9, RPL27, ATP6V1A, VPS35, PPP2R1A, RAB32, RPS20, PARVA, RPS2, MOGS, MGST1, SLC12A4, EIF4G1, TMED9, LAMC1, PDIA3, RPS12, SEC61B, COL18A1, SLC25A24, TPD52L2, NPTN, EEA1, ENG, SGSH, TRPA1, PRDX3, ENO1, PDIA4, LGALS3, VAMP7, CCT4, KPNB1, LMNA, IMMT, RPL7, ACO2, RPS4X, CTSD, DECR1, TXNRD1, PRDX6, DPP7, HSPE1, ARF4, RPL13, SEC22B, GNS, HADHB, ITGA2, EPB41L2, YWHAE, ACP2, ARHGAP1, AKR1B1, SHMT2, RPL6, ANXA1, CTSZ, SYPL1, LAMTOR1, NSF, TMX1, SERPINB6, YWHAZ, STX7, CAVIN3, GNAS, ARSA, VWA5A, CTSB, MMP14, VDAC2, SQOR, GNAI2, GDF15, SCP2, TMX3, COL12A1, NUCB2, VIM, DNM2, RPL9, RCN1, UBA1, CAPZA1, COPB1, DNAJA2, HK1, SPPL2A, MYO1C, CORO1C, ATP5F1B, RAB34, MBOAT7, MVP, CDC42, RPL27A, PRDX4, DDOST, GALNS, APMAP, LGALS3BP, RPS11, LDHB, LDHA, AP2B1, ANXA6, TFRC, UTS2, THBS1, RPLP2, LGALS1, GLG1, ESYT1, ATP5PO, ACAT1, TKT, HNRNPA2B1, MYOF, SCPEP1, EPHA2, PCBP1, PKM, ATP2B4, FTL, MRC2, ECE1, RPL34, SFXN1, NUCB1, MYH14, SCARB2, NPM1, HNRNPK, SSR1, ITGA3, HSPA6, USO1, SLC16A1, SCAMP3, GBA1, HSPB1, PLS3, CD63, TGM2, ARPC4, RALA, HM13, RPL8, M6PR, MAN2B1, RPL4, RPS8, NES, PSMA4, GSTP1, ATP6V0A1, ITGB1, PGRMC2, EHD1, TPBG, STOM, ARL6IP5, RAB7A, PTGS2, HNRNPU, RPS9, ETFA, SLC25A3, COL6A2, ACTN4, CFL1, PCYOX1, PSAP, COL6A1, P3H1, YWHAQ, SDCBP, CALR, ALDOA, FLOT1, PLOD2, CTSA, SLC35F6, CCT8, DYNC1H1, PRCP, TNC, RPL14, IGF2R, RPL23, CNN3, SLC1A5, GM2A, HYOU1, ATP5F1C, IMPDH2, MFGE8, ATP6V1B2, FTH1, TUBB, PSMB3, CDCP1, UQCRC2, HSPD1, STX12, SLC16A3, TUBB4B, MLEC, FASN, LRP1, DDX1, RNH1, COL1A1, TNFRSF10B, ESR1, DPP4, SLC3A2, UQCRC1, NAGLU, G6PD, AP2A1, AHNAK, LRRC59, PPIB, PFN1, TPI1, NDUFA10, PSME1, KTN1, MYL6, PDLIM4, CAV2, ACTR3, MYO1B, ATP1B3, ITGA1, GDI2, ACTR2, CLTC, NAPA, CKAP4, PHB1, PRDX1, TM9SF3, RPS18, MDH2, VTI1B, CYCS, CAVIN1, CTSC, PLAU, IKBIP, ATP6V0D1, CCT3, RPS10, PTTG1IP, CYB5R3, DLST, CAPZA2, GJA1, SSR4, WLS, LMAN1, CAPZB, RPL30, PRNP, ARL8B, PLD3, LPAR1, VCL, CTSL, CD81, PLIN3, PSMA1, IPO5, TAGLN2, ATP2A2, RRBP1, GALC, RTCB, EIF4A1, SFN, GLB1, XRCC6, PSMC5, ATP1A1, ACSL4, MMP1, EZR, RPL12, RAB10, SOD2, GAA, HEXA, GLUD1, RPN1, PABPC1, CAP1, CCT5, RPS13, SERPINE2, NPC2, GNAI3, HSP90B1, EEF1G, HSPA5, RPL11, CAPN2, NIBAN2, STOML2, VAT1, RPN2, F3, RRAS, NCSTN, RACK1, LNPEP, SLC20A1, LAMP1, CD47, ATP6AP1, EEF1B2, TMED10, PLBD2, RTN4, COPG1, ARCN1, TGFBI, THY1, ANXA5, RPL15, RPL21, EDIL3, RPS3A, IQGAP1, TPP1, GAPDH, RPS16, GANAB, RAB1B, NPEPPS, MYH9, SLC39A7, NCEH1, MME, ASPH, PCBP2, ITGB5, RPL7A, SERPINE1, NEU1, CALU, EMC1, CD44, DYNC1LI1, YWHAB, RPS25, ERP29, PDIA6, PPIA, RPS23, CLIC1, CYB5B, PRKCSH, AP2M1, C1QBP, BCAP31, ANPEP, ALCAM, DCTN2, EEF1D, DNAJA1, FLOT2, STT3A, RPL10A, CANX, RPS15A, RPS3, EIF3D, PLA2G15, AP3B1, EMILIN1, RPL38, BSG, PSMA6, CALD1, TMEM43, COL6A3, RPL5, SLC38A2, TTYH3, TMEM33, VDAC3, GOT2, SND1, SERPINB2, FLNC, RAB14, CD59, ATP5PB, ANXA11, PHB2, ATP6V1E1, CCT2, PLEC, CNP, PHGDH, DNAJC5, SPTAN1, COPA, ASAH1, HSP90AA1, TAOK1, HADHA, DDX39B, ATP5F1D, HACD3, SLC2A1, CDH13, TCP1, HSPA8, PI4K2A, EBF2, P4HB, RARS1, RAB2A, P4HA1, ATP5F1A, ATP6V1H, TCIRG1, EHD2, S100A6, RAB5C, NPC1, TNFRSF10D, CS, KIF5B, ACADVL, LAMP2, CCT6A, CD82, EEF2, NT5E, MANBA, HNRNPA3, HSP90AB1, TLN1, PTBP1, ABCC4, GGH, ARPC2, MSN, SURF4, ITGA5, EIF6, H4C1, RPSA, ACLY, ITGAV, MYADM, CAV1, PDCD6IP, TUFM, PPT1
